Paper: PMC5064863
Gene lists read by software from the paper's tables and supplementary files (Rummagene). Names were converted to human gene symbols, whatever the organism studied; row order is not kept.

Column: v1.xml-Table_2-Gene_symbol
Genes (22): ALDH5A1, AVPR2, B4GALNT3, DNAH9, EGF, FRMD6, GALNT18, GNAL, IGH, IQCK, ITPKA, LMAN1, LTBP2, MCEE, MMP23B, RNPEPL1, SLC16A7, SLC44A2, SORD, SPR, STX17, TMEM65

Column: v1.xml-Table_3-Gene_symbol
Genes (15): AMH, BLOC1S6, CXADR, DLG1, DUSP3, GRPEL1, IGH, KIF6, NRTN, OAF, OTC, SMCR8, SRD5A1, WIPF3, WNT11
